Paper: PMC9675452 (part 1 of 2)
Source: Rummagene, which extracts columns of genes from supplementary tables. Genes are given as human symbols even where the study used another organism, and not in the table's order.

Column: jciinsight-7-162101-s236.xlsx-Human_DEGs-Differentially_expressed_human_hippocampus_Neonate_vs_Midgestation
Caption: Supplemental table 7
Genes (1509): GJB1 ZNF711 GPR62 TNK2 ULBP1 S100A6 MAL ASXL3 ANGPTL4 FAIM2 DPF1 RAE1 STMN4 TNFSF13 GEM ACVR2A TNS1 SMARCB1 NCAPH FAM174A RBM3 NUF2 KIF2C HLA-C GAP43 MAP1A IFI27L2 KLF15 NELL1 PLAC9 CDK5R1 RNASE1 PYGM TMEM278 SPOCK2 RPL5 TUBA1C CSF1 MT1G ARG2 PCDHA5 FZD7 PKD1 SOD3 VWA5B2 ASIC4 CAMKV CDH1 CEBPA CARNS1 HIPK4 AZIN1 AVPI1 DYNC1I1 CLEC14A RNF122 DPYSL5 SKP2 NEUROD2 FAM163A TLCD1 DAB1 TENM2 CRACD DLGAP5 TDG KLF11 NEUROD6 TTC9 GABRA3 BIRC5 EPC1 MT1F ALAD CRIP1 CSE1L MAPK6 JADE2 NWD2 SEPTIN8 ZNF91 PAQR6 CAPN3 NT5E MYBPC1 EIF3L TUBB2B NFIL3 CABP7 DDN ERMN MYO5B GADD45B VAMP5 RCBTB2 ZNF286A FAM78B ALDH2 SH3BP5 BHLHE41 ALDH1L1 DTNA IFI35 OAF PROKR2 ALDOC DPYSL2 NEFH HSD17B6 ACSS1 PBRM1 CXCL16 GNE VANGL2 CCND1 KCNH3 PPP1R14A STAG1 GNG11 TTC27 ANKRD53 YBX1 HIF3A TGFBR1 PANK3 DAAM1 ARL10 MTCL3 IL17RD VWF DNAJA1 LBR MYRF NCAPG CYP46A1 KIAA0319 PPP2R3A TNFSF12 ZFPM2 TNS3 EPHB2 UBFD1 CABP1 GRIN3A EPHA5 PROX1 IQSEC3 KDM5B ZSCAN2 HNRNPA1 SCGN CHRNA2 RRN3 SDC2 SFRP2 IVNS1ABP HMGCR PCDHAC1 CCN1 GART SLC60A1 FAM162A PRR19 SLCO1A2 ADAMTS3 LINGO3 GPRC5B MGLL PPBP CPNE9 DDX3Y YWHAQ NUP160 CHST6 TRIM36 DGKQ TMEM169 LHX6 IFITM1 SMARCAD1 PCDHB10 ADORA2B PARP3 CBX3 MYBL2 NLGN4Y BCL6 ADAMTS4 SBK1 PLEKHA4 SMAD6 IL34 RFX7 B4GALT5 ZNF84 POLR2B COL18A1 TUBB KLK6 PBXIP1 TMEM184B MUC3A IGSF9 C16orf89 CAVIN4 PLK4 LRCH2 MAPRE1 NIPSNAP3A ADHFE1 SATB2 BAMBI ACADVL ZBTB6 CENPV CNDP1 PLPPR5 CADM1 PLAAT3 THY1 PPP4R1 SAMD4A STRIP2 PAFAH1B3 TOP2B RNF182 TMSB15A SP9 HYAL1 TMEM54 NHERF2 XYLT2 S100A16 SLC16A3 TTC13 CCDC90B NR4A1 WFDC2 NOL4 ST6GALNAC6 BACH2 YWHAG SASH1 TFEB TNFRSF19 CDC42EP3 SRGAP1 DACT1 NDC1 FEM1B NUDT18 ZNF627 TRIM24 MAP3K6 PABPC1 HTR1A BHLHE22 IRGQ TCF7L2 HNRNPA0 GUK1 STAC2 SEC14L5 RTN1 ZDHHC11B CD74 PADI2 NES ZNF253 JCAD BCL11A SCN9A LDHD TMC6 GNG13 TOX3 KIF11 USP9Y CHCHD10 CHCHD3 GLRA2 KLF2 ZNF33A ZC2HC1A MAPK8 RFLNB WDR76 BCAM HNRNPAB PLAAT4 MINK1 PBX1 TFAM CLASP1 CYBA ZNF292 ETNPPL SIRT1 CLCN4 GNG7 ARC H4C5 CX3CR1 SMTNL2 LGALS3BP ZFP14 LPAR2 DLX2 GJC2 KIF20A UAP1L1 PCDHA2 CDK1 MACROH2A2 TAF2 ZNF669 ASNS NUP205 PLXNA2 SS18L1 GPC5 FA2H INS-IGF2 VCAN EDN1 H4C8 S100A8 B3GNT5 SLC25A18 TRIM13 KRT19 CNR1 PLEKHB1 ICAM5 TEX10 RASD2 TIMP3 CENPF TNNI3 TMEM74 SYNE1 ZNF22 NRP1 SOWAHA OBI1 TPX2 PRKAR2B FOXG1 CDH20 VAMP1 CCNI AHCYL1 SLA ARHGEF4 MBP MARCHF4 PPARD RMI1 B4GALT6 DPYSL3 TPD52L1 ILF2 QPRT ADRA2A C1QB NDRG2 SYNPO HLF NUP88 NSG2 KCNAB2 PARP6 PANX1 DCLK1 NFYA ABTB1 SF3B3 S100A11 FHL5 CIB2 COX7A1 APAF1 PLA2G5 JPT1 CDH10 FLT1 SP8 PCDHA13 CCNG2 KLHL9 UBTD2 CEBPB ITGB4 PCDHA6 RAPGEF5 FXYD1 ZBTB5 ANXA11 LRRC55 EPC2 HADHB TMTC4 EXO5 KLF8 TSPAN13 P2RX2 WIF1 ZNF467 CP CGNL1 IRAG1 SH3PXD2B RPL22 AKR1C1 SMOC2 ASPNAT UNC13C GJB6 MSTN SELENBP1 FBL HHATL PRUNE1 EVA1B AIFM3 EIF4EBP3 PWP1 B2M C1QA MT1E H1-2 NEDD4L SLC5A11 EIF4A1 RXRA TMEM200A RAC3 CDCA8 DYNLT1 CLMP REEP6 DYRK2 TESC ZNF821 PAQR8 FGD3 SLC13A4 PPP1R18 CHRM5 EXTL1 PACSIN1 SDSL DBN1 IFITM3 LPAR1 COL16A1 F2R ST18 PCLAF HLA-DRB5 CDKAL1 MCU CFAP157 SCAND3 CKS2 HBG2 KLF16 RRAD NKX6-2 HTRA1 CRYM KBTBD6 HENMT1 DLX5 PLXNB3 LYNX1 SLCO4A1 MAD2L2 HNRNPA3 MYH11 CXADR PRR29 DBNDD2 KLF9 SORBS3 APLN MSANTD3-TMEFF1 EVC SLC4A4 GABRA4 MAG APOL1 STMN1 CD276 PGD SRPK1 LMNA GPRIN1 MT1M KANK1 ZBTB12 OLIG1 GPR12 FBXO30 ALDH4A1 SRD5A1 TNPO3 PRODH LIPG RPS6KA4 NREP KLF7 FAM107B NPY1R SEPTIN4 NR4A3 RANBP3L CEBPD SOWAHC RND3 FBXO2 RIN1 PPP1R14C MYO15B ARHGAP11A CBX2 IGSF3 MCM6 PCP4L1 SEMA3C NCAM1 CMTM5 SNX7 NECTIN3 SPSB4 ID1 PPP1R1B ASS1 RHBDF1 ROBO1 EEIG1 S100A12 ALDH1A1 PPM1D CACNG4 SLC16A6 CBLB S100A13 PGAP1 KDM2B PAMR1 CSRNP3 ZNF697 COMMD2 TNFRSF14 CEMIP TEF HCN3 LYRM9 MPZL1 TMEM35A PPP1R16B MOG PCDHA7 MELK GABRD GPRIN2 HSPB1 SLC6A1 PRKX ADIRF NPR3 GPR85 NWD1 RASL10B NEUROD1 LAYN RAMP1 SNCG TPI1 VWA1 LIMS2 POU3F4 PDIK1L RFC3 IFI6 SFXN5 RBFOX2 CDC42EP5 JUNB TUBA1A FBXO5 SPEF1 HLA-DMA PTX3 LYVE1 DOK4 C1QL1 MACO1 CAVIN2 NRAS TNR GSTT1 OSBPL1A LIG1 ANKRD9 MKI67 MTSS2 GRPEL2 ANXA6 SEZ6 ETS2 HSPA2 TSPYL2 PREP SYT4 DBP GREM2 THSD4 CTPS1 ZEB2 TTC28 CXCL14 WDR47 FLRT3 MYCN ARPC5 CHADL TSC22D4 SLC5A5 GAL3ST1 CCDC85B BCAS1 ARHGEF37 ATAT1 ZNF33B ACAT2 METRN CRLF1 ZBTB18 PDE1A STX7 CCP110 PBK CPLX3 AGO4 CXCR4 BRME1 PPFIA4 PLCD3 GNPTG COPZ2 TF ERBB3 GRM7 MAP1B DDX6 TAFA2 ZNF239 VEGFA BCL2L2 TRIP13 FAM107A GRAMD2A CPLX1 FOXM1 FBN3 EPB41L2 CCDC28A KIFC1 FAM110A PRSS12 SMC4 RNASEH2A PCDHA12 MATCAP2 EIF4G2 AFF2 HRH3 SOX12 ADGRG2 TACC1 ADGRA1 TSPAN18 RILP APOL2 ZNF704 TNC SPAST SLC2A1 TINCR PSMB8 ZNF512 ADD2 PGM2L1 CST3 DLX1 SFPQ GPR139 DCXR CCNA2 LPCAT1 FGF1 DNAJC9 RNF180 SPIN1 LDAF1 AP3M1 TMEM63A CYP2J2 GPR37L1 TPCN1 EIF4EBP1 N4BP2 ADNP KHDRBS1 TMEM125 IGIP PDE10A ATP1A2 MYLK PCNA SYT6 DTX4 VAT1 ARL9 KDM4A PGBD1 PCDHAC2 ASPN LMOD1 IGFBPL1 TNFSF12-TNFSF13 RGS11 KIF3C USP3 RSPO3 PRICKLE1 POLD4 SESTD1 PIMREG RAPGEF4 MLLT3 ENPP2 ZNF682 PAPOLG XRCC5 CSRP1 ACSBG1 PLEKHH1 HAPLN2 SOX18 ITPK1 PCDHA9 EPB41 RRM1 SEZ6L NSG1 SAT1 DPP7 MOBP F3 SELENOP FRMD3 ULBP3 ZNF93 RNGTT MCM4 CHML KDM1A NEUROG2 ZNF436 TMEFF1 INSM1 KLRC3 TTK SMAD4 HMGB3 CCDC112 BBLN ZNF776 PLAT MYO16 SOX1 TUBA4A SCN2B PRELP CENPH ARRDC3 SP4 NR4A2 MCUB GNG2 FANCG ARX RIDA AHNAK PCDH19 SLC6A8 PPP2R5E CNP COL20A1 HSF2 COL9A3 CCDC71L RAB9B DDX19B UBE2C PARM1 ZNF385A FGFR3 COA7 STAT6 FSD1L MT1X RALGPS2 TSPOAP1 PYDC1 SRPK3 RRAS KHDRBS2 DHX9 ZSWIM5 MARCKSL1 HMGCS1 LSM11 EFEMP1 ANO3 NMNAT2 CEP170 STXBP6 NTSR1 EVI2A ELAVL2 ZNF772 H2AC6 PDZRN4 LMTK1 KANK2 PCDHA10 S1PR5 SEMA4G PAPLN HLA-DRB1 EEF1G RTN4 HLA-DRA FAR2 XAF1 NTF3 LRRN3 ENG SHANK3 ATP9A RPLP0 RNF145 HLA-F CNN1 VAMP8 PHF6 NEO1 CCT6A PCDHB2 DLGAP3 BSG RACGAP1 GPR158 OMG LRRC3 TRIM67 GNAI3 F13A1 TOP2A FAXDC2 ANLN MAFK RGR PCDHA8 ZNF300 KIFAP3 SAPCD2 ASPHD1 HLA-DPA1 ISG15 C19orf81 AMPD3 CCNB2 HNRNPH1 HMGN4 IRF9 UBXN2B SYNDIG1L AURKB ADM KIF1C CLDN11 PDZRN3 HSDL1 COL9A2 IFIT3 PCDHA3 SLC48A1 ST8SIA2 FABP6 H2AC8 UBTD1 CCDC184 TYRP1 B3GNT7 GPR17 RGN MCMBP DTL APEX1 ANKRD50 CHRNB4 ZNRF1 FOXO4 MYH14 LMNB1 FOLR1 PPM1E PCDHA11 NUP93 CYS1 CDKN1A CDK18 SLC14A1 SOX8 CDC20B PPP1R12C NFE2L3 LGI4 KIT KIF2A BHLHE40 ST6GAL2 SLC24A2 B3GALNT1 TNNT1 KLHDC8A CCBE1 ACLY SCARA3 HAUS1 TUSC3 FHL2 IPCEF1 CHN1 ACTG2 RGS4 COCH PLCXD2 EPHA4 CDCA4 WFIKKN2 RTKN ADAMTSL2 GMEB1 CLDN10 PVALB LIN7C PLEC ENTPD2 MPPED1 MLLT11 ITM2C XRN2 PLK1 SYT12 SETBP1 SKA3 ATP8A2 MYC SLC4A2 FBP2 ZBTB7A EPCAM CLDN2 ASPA ENPP6 CHL1 CA2 L1CAM CRMP1 MYL3 PHF21B RGS14 CIT KLHL35 TCF19 ZBTB8A EFNB3 CSRNP2 GALNT15 ATF7IP MPP3 TRAFD1 SSRP1 KLHL25 MT2A IQSEC1 SPX DSCC1 DCC NDUFA7 BGN GLUL CSPG4 WDCP ZCCHC24 RUFY3 HEPACAM CPXM2 TCF4 NIPAL3 NUP107 SLC39A12 APOC1 ROM1 SEMA3B PANX2 ASPDH HIPK2 AQP1 ZNF445 GIMAP7 KCNRG PYGO1 RENBP PCDHA1 HIGD1B PPIP5K2 RAB40B NCOA5 NKX2-2 CTTNBP2NL MBNL2 SDC1 TRO GSX2 GINS1 DUSP6 GJA1 CX3CL1 SEMA3E CAVIN1 INPP5F MMP24 NHLH1 RACK1 SPC25 SLC6A15 SMC3 BCL11B AKT3 ANKMY2 ACTR3 GDAP1L1 TMEM131L CAMK2A NCEH1 ATP1B2 SCN1B DDIT3 CHI3L1 TUBB3 COLEC12 SPINT1 DGKZ RHNO1 CDKL2 NCOR2 SIRPA RNF208 RGCC NONO SDC4 SLC17A7 SDS PDE7B TAFA4 S100B HBG1 EPHA7 KPNA2 PDE7A IGFBP7 TBC1D30 PAK2 VASH1 NINJ2 PCP4 LMAN1L ATP10A FBXL16 RIT2 PCDHA4 MARCHF1 NRP2 TYROBP MTSS1 HECW1 DEXI TMSB15B FAM117B TSPAN2 NRN1 MDK RASSF3 HBB HSD17B14 ZNF793 COTL1 ZBTB7B ZBTB34 PALM2AKAP2 TTR TMEM204 SOX11 CENPU SERPINA3 KIF15 GRIN2C PPEF1 SERPINE1 CDCA7 CCNJ LHPP OGDHL IL4R TMEM144 PPM1G UGT8 SEPTIN3 RALGPS1 DUSP4 INA KLHL21 TINAGL1 NNAT STMN2 GSTA4 HSPB6 PABPC3 HYCC1 COBL NFIC THBS1 MYL9 RHBDL1 SIAH1 TTYH2 INTS7 HSBP1L1 BCL7A TMPRSS5 EOMES FAT4 MEX3C PRC1 C1QTNF1 DDX5 CHAD SRRM4 SVBP SQLE HLA-E DOCK6 SSTR2 CERS6 ZWILCH TFAP2C KCNK1 SLC18A3 GFPT1 ZNF836 GFRA1 NUPR1 DDAH2 KLF12 SLC44A5 PMP22 NKAIN1 DTD1 SHROOM1 GRM5 MBTD1 CBX7 RCOR2 DEK S100A1 CPNE4 IFIT1 SLC1A2 STOM EPHB1 CACNG3 ITPKA SYTL2 SUPT16H POU3F1 GRAMD2B IQGAP2 HOPX SYT13 HLA-DPB1 BUB1 MARCKS IFI27 APOL4 INSYN1 TCP1 GPC2 CARHSP1 SH3GLB1 CIMAP1B PPP6R1 TM4SF1 ITPKB DRAXIN PREX1 ST7 ALDOA RBMX ZNF215 ID3 KCNJ10 PKP2 ARRDC2 LRRC40 KRT17 ISLR2 ELL2 ACTL6B GFAP SEC14L2 CCNB1 ZNF804A JOSD2 CHODL SLC35F2 NUSAP1 RNF19B RARRES2 SIRT2 H2BC5 PXYLP1 UCHL1 NFIB NOL11 PLP1 PEBP4 RRBP1 MFRP PLAAT5 ICAM2 C1S WNK3 MAP7 DHRS3 NDC80 RGS5 SOX4 KIAA0408 SCYL2 NT5DC2 GAS2L3 AKR7A3 CCDC78 KCNJ4 ADRA1B SCN1A GRIP1 TUBA4B SLC39A6 AADAT RAB33A MTFP1 RASL12 SLCO5A1 ABHD14B GGT5 BST2 TYMS SLC31A2 IFITM2 NTSR2 TNS2 MYH9 UCP2 CAMTA2 EPAS1 MVP KCNJ9 KIAA1549 SCRT2 RHOV COXFA4L2 LCNL1 MYCL EML1 CCNI2 HAMP DIO2 PRIM1 PLEKHG3 PLLP CYRIA SPARCL1 TMT1B RUSC1 PRSS3 OCIAD2 GABRG2 KCNJ13 TPPP TPP1 ILRUN APOE MRO IP6K2 ELMOD1 SHTN1 NKIRAS2 FGFRL1 FGF13 ABCA2 NGFR PKIA CDH2 REEP1 AGTPBP1 ZNF483 ASF1B ADAMTSL1 APOD TNKS OLIG2 TTC7B NLN RPS23 CAND1 ADGRB1 CRYAB RLBP1 ZFTA CASP3 TAMALIN PJA1 SLC23A1 NARS2 TYMP PAK5 TMEM150C PHYHD1 MCRIP2 MSMO1 VASH2 HLA-B ELOVL1 CASKIN2 MCM7 MTMR4 NDUFAF8 VEPH1 RNF2 LGI3 DHX57 TMEM38A FAM76B SLC1A6 AOC3 LEMD1 CGGBP1 PTH1R ENC1 PRR18 F5 COL5A3 CA11 EEF1A1 BNIP3 ACSL6 CTSZ RELN CNOT6 ST6GALNAC5 GAS2L1 NTS ST6GALNAC2 MFAP3 EML2 MEX3A CDC42 MT3 MEX3B CD9 MCAM SNTA1 ZKSCAN2 EHD2 TP53INP2 KIDINS220 GPER1 ACTA2 PNPLA3 ICOSLG CBX6 CLU RPS4Y1 MAPT PLXNC1 HCST ALDH6A1 PTPRO PTPN3 TAGLN HMGB2 ELAVL4 C1QTNF5 RRM2 HAP1 OPALIN GSN NEU4 HRC ZFP36 STK32B TMT1A MGP SOHLH1 NACC2 MYOF TUBG2 SNCAIP TMEM141 RPL10 CA4 DYNC1I2 GABRB3 TMBIM1 HSPB8 HEPN1 EGR1 NBEA CLIC6 FKBP1B DCX CPT1A CNTNAP1 BZW2 EZH2 TMEM235 BAIAP2 RGS16 NUDT11 PIP5K1B CLMB SERPINF1 TMPO NETO2 TRPC7 FGFBP3 KCTD7 HDAC2 FNBP1L HRCT1 CABLES1 EPHA3 MCM2 SMIM3 MB21D2 SMOX IDH1 CMTM8 ITIH5 AMER1 RASSF5 FOXO6 ARL4D RUNX1T1 SLC2A12 CDC20 HUNK ENHO UBASH3B KLHL7 KCNA2 SPACA6 PLS3 EGR4 CRH PTBP2 RHBDL3 FUBP1 ACTG1 JUP XPR1 EGFL7 SHANK1 SOX10 RBM12 CYP27A1 PTGDS NEXMIF CLDN5 ODC1 DEGS2

Column: jciinsight-7-162101-s237.xlsx-DEGs-Rh_AF_Term-v-Pre_Up
Caption: Supplemental table 8
Genes (1711): HPS5 ARHGAP31 TRIM25 PXK TAX1BP3 UBE2H ETS2 AP1S1 EHF VGLL4 CMTM1 PARP3 PTMA WDTC1 THRAP3 CHFR DUSP16 VPS37B C1QBP TCF25 DIABLO CTNNA1 TTC7A ATP6V1A TNPO3 WDR1 ARHGAP44 SPINK7 CHAMP1 BOLA2 DIAPH1 RNF141 HNRNPAB FAF1 SPINT1 KCMF1 VPS29 LIMS1 VPS25 TFCP2L1 HAPSTR1 AEBP2 SMIM20 EIF3K TSC2 NR2C2 HLA-DRB5 EHMT1 CYTH1 STK40 MAP3K7 COPA MAT2B CERS2 NUDC NFS1 ACADVL WASHC2A ARF4 PGAM1 ARID1B VWA5A OSBPL8 DAAM2 ITGB1BP1 BCL2L14 AKIRIN2 MORF4L2 RNF139 PXN ARHGAP18 TNF EPS15 CAPZA2 MORF4L1 B4GALT5 RNF34 ADAR DHX35 SERPINB1 RAP1GDS1 ZMIZ2 NR4A2 DVL3 CAPN1 PARP14 PLAUR TRAK1 GLIPR2 LSM12 CNOT6 MT-ATP6 CREM ARG2 PSMA7 SNRPN FBXO34 SPSB1 ALG2 ALS2 MON1B OGDH LDB1 DDB1 KCTD10 MAP1LC3B TBL1XR1 NUMB ACOT6 TSPAN14 DOK4 SERP1 NHP2 FKBP5 PATL1 ZBTB38 DIP2C SLC25A39 PLXDC2 SLC25A3 SLC25A47 CNDP2 YPEL3 REPIN1 BCL6 ACTR1A RARRES1 FAM53C ARHGAP10 ZNF207 CPNE3 NCOA6 TENT5A MLLT1 MED1 AKIP1 GNS YIPF6 AP3M1 FBXO32 SDC2 UQCRC1 SNRPD1 MXD1 YWHAG SERPINA1 LSP1 ELL2 PPARG HNRNPDL MT3 ELF2 CORO7 PAM GORASP1 RPL8 CFL1 OSBPL9 KRT13 PSMG1 CLINT1 NIP7 ARIH2 TTC39B CLIC1 CCDC69 KANSL1 PSMD7 MRPL4 VAC14 RHOA ZYX ZNF286A ELAPOR1 SMARCD1 EDEM2 MYH9 ARHGAP26 TACC1 MRPL22 SDHA ISCA2 USF2 PEAK1 SP110 FNTB GSAP IRF3 HMGN4 SPRR1A GLRX TBC1D5 NKIRAS2 SH3BGRL UGCG ECM1 RCC2 FOSL2 PLAC8 PSMG3 ATP6V1C1 PACSIN2 CNOT8 MSTO1 ITM2B RBM22 ARRB2 SP100 CSNK1G2 UQCRB RBMS3 AGTPBP1 CTSB C6orf62 TBC1D14 NT5DC2 MAEA SQSTM1 RIN2 TMPRSS11F PLEKHA3 SDCBP ANXA11 POLR2G LAMTOR1 BSG PPP5C SAT1 NFIL3 MRGBP SARS1 REL RNF146 NRDC ACTN1 HLA-DPB1 PCBP1 ABCF1 TIPARP BANF1 NDUFA2 TLN1 POLE4 KLF3 NDUFB8 LSM2 MALL PPP2CB BNIP3 MECP2 E2F4 KDM4A TNIP1 MUC1 SLC44A3 SEPTIN2 CCNDBP1 CEP68 UBE2D4 GMPR2 HAUS4 CIAO1 CSRP1 SOD2 KRT15 EXOSC1 PSMC6 DENND4A SHROOM3 PPT1 EXOSC5 TDP2 DDX17 HEXB DIDO1 TRAPPC4 ATP6V0E1 ANXA4 ELF3 DDX41 TMEM63B KBTBD2 STK25 RARA LXN PARP12 PRKAR2A RPS6KA3 SEC24C RBM6 EPHX3 ARHGDIA ZNF3 EIF5A FBLIM1 CCDC93 PIK3R1 KDM5B ARPC5L COX6B1 CGGBP1 MYO1C VSIR ZNF384 COX5A WBP2 ADK RHOG CHM SRGAP2 CLTA MPP1 MAPK14 ACSS2 ERGIC1 ADSS2 MTHFD2 PTPRJ RPA1 ERLEC1 AP2M1 SLC16A9 PPP4C SART1 TREX1 GPS1 MEF2D ACSL1 CD55 DOCK5 EXOC5 CAPZB CAPG FBXW5 SGK1 DAB2IP RBPJ MCL1 GM2A PSMA6 ARPC3 HECTD3 TIMCC NSMCE1 NBR1 ASAH1 RND3 S100A2 EPAS1 SLC35A4 PYCARD LRRC59 NFIX GRK3 TMEM219 SCAMP2 NINJ2 CELF1 SULT1A1 DHRS7 AP1B1 TMBIM1 STAT2 CCDC97 CCDC88A KCTD21 RPN1 IFI16 MID1IP1 NKRF SNU13 PPME1 FAM89B MEPCE CORO1B OXSR1 RIPK1 SNX11 NAA10 SLC25A11 RALA MUC15 MYO9B SNX1 RTN4 SH3BGRL3 DCAF1 STK35 VAT1 TYROBP S100A16 GRHL1 SERTAD2 HECTD4 CHMP7 SMS ATP5MG IPO13 MT-CO2 MT-ND2 DMAC2 TGFBR2 PTPN6 NEO1 VCP PAN2 LTA4H ZDHHC3 GPRIN3 IQSEC1 CTH NEK6 SFT2D2 EMC2 CTTN ALKBH5 ZFAND5 EIF3C ATP13A3 DPF2 ELF4 MRPL15 TIMMDC1 NR1D2 WDR43 BTG1 GRAMD2A KIF13A TUFT1 EFTUD2 RALGDS ELP5 PIK3AP1 LGALS3 CREG1 DIAPH2 UBE2R2 CCNH MSI2 PTCD1 CKMT1A FAM162A PFKP C1orf122 POLR2I CYP2S1 SRA1 NDUFA10 ARHGEF11 PRKACA TPCN1 DNAAF10 YWHAB SBNO1 PROSER1 CDK16 MRPL24 CRYAB RHBDD2 LETMD1 SRRM1 PRKX MEN1 IVNS1ABP RASA2 CYLD LRCH4 TATDN2 GPD1L KRTCAP2 MAFF AP2S1 ARGLU1 NFRKB SHISA5 SRPRA GNB1 MT-ND5 OCRL RPS5 PPP1R9B SRXN1 RABEPK PREB TTLL3 MOB3A FAR1 MYD88 CS MDH2 GTF3C6 XPNPEP1 C1orf198 PSMD11 TKT RIPOR1 TRAPPC3 PPP2R1A WDR26 MAP2K1 RPS15 ZFP36 LAMTOR3 CYBA KCTD3 GRINA NCOA4 FANCC DAP GNB2 ANKRD13C DLST HIF1A PTPRA DAZAP2 TSR2 GATAD2B LAMTOR4 EEF2 DAPK1 DDX23 SLC7A7 VPS35L ACTG1 FLOT1 KLF10 LGALS1 MARK2 OGFRL1 THAP7 SRCAP CBX5 SPART GPX1 TEX55 HADHB ATPAF1 HCCS ERF RAP1A RBM34 AUP1 NDUFA11 LMO2 USP39 TCN2 ATOSB TPRA1 GNA11 MDM2 RAB11FIP5 TSG101 SF3B5 TMEM183A GNAT1 GABRP EXOSC2 PGM1 ELOB CTDSP2 ARPC2 ABR NHERF2 SUPT20H MTPN YIPF3 HEXA HDLBP SLC43A3 NIF3L1 CTNNB1 SMIM3 PSMD4 KRT23 MBD1 MBD3 CCT8 SLC25A43 CNIH4 EPB41L3 TNS1 TOB1 NME1-NME2 FMN1 CDC42 INPP5A PSMC3 MLX ST13 CNKSR1 FKBP8 NPLOC4 GBP3 PLPBP GNA13 RAPGEF5 CAPNS1 STX10 EIF4G1 AK2 H2BC5 ANXA5 RBL2 EIF3D CCL2 LMNA LYPLA1 SAV1 ARF6 HIKESHI HIRIP3 KLHDC3 TAF9B THRA DCAF12 MAOA ADGRE5 GPS2 CALM3 TWF2 HIVEP1 UBA1 CIAO2B NINJ1 TBC1D25 PTK2B CMTM7 TLE2 EIF2S3 ATF3 CD24 TNS3 TMEM176B ACTR8 BZW1 PRXL2A FTL ABHD12 INTS7 OSER1 PMPCB RGL2 MAT2A GIT2 P4HB KLF6 ATXN2L PRKAR1A NF2 DTX2 COPE FABP4 QARS1 TRIM8 UPP1 CHMP4B AHRR QRICH1 DCTN2 ZFAND3 TPD52L2 OTUD6B HABP4 PAFAH1B2 ZKSCAN1 SNX17 ARRB1 XPNPEP3 CSTB MTCH1 TUBB AGFG2 ARHGEF2 SEPTIN11 CALB1 HNRNPL TUSC2 RRM1 PFKFB2 SRGN SRI POLR2A GNAS ZFAND2B AP1G1 ATXN7 EWSR1 ATF6B TACSTD2 IPMK TMEM11 DNM2 DENND5A ETF1 MCFD2 INPP5B IST1 XPC AP2A2 EHD4 BIN1 HIP1 COX6C ECSIT SECISBP2L GYG1 SLC29A3 PSMB2 EIF4H CSNK1E VASH1 ATP5F1B ATP5PD FAM117A YIPF2 SPRYD3 FOXK1 EAPP FOXJ2 MT-ND1 SRP68 SLC38A1 RCN1 KRT4 CREB5 CCNJL NRBP1 MCU SPOP RNF114 PTGR1 RAB1A ATP9B BCL7B ZBTB7B ERH NIN SOX13 PSMD2 GRB2 SYMPK SEC14L1 ETHE1 TAF10 CAP1 BCAT1 POLR2B RNF44 HIVEP3 KDM2A ZC3H12C JMJD6 XRCC5 FKBP15 MAPK1IP1L AKR1B1 JARID2 TPRG1L UBE2J1 RBM23 PER1 VIM CAND1 CRTC3 COX14 PRDX3 RPL18 PHF21A ROGDI RASSF4 ATP6V0D1 AP2B1 EVL SLC39A9 RAB7A TM9SF1 RNF4 MRTFB STUB1 CD44 LPIN2 PIGT ASPRV1 PQBP1 PFN1 SH3BP5 CAPN2 PAK4 DDX21 LCP1 SAP18 WAPL PTEN AHCYL1 ABCB6 FLII ZFP36L1 NDUFS8 NDRG1 MAPRE1 CASP7 APLP2 BRPF3 AP2A1 PRDX1 BIN3 EHD2 THYN1 NDUFS5 ICAM4 LDAH NUBP1 UPRT UCP2 EIF4G2 ST6GAL1 CTDNEP1 EDF1 COG8 ZMYM3 DTNBP1 PDRG1 ADD1 ACTR2 ITFG2 PRR14L TUBA1C HBP1 IL1A SLCO2A1 EMP3 ANKRD13A DOCK8 RNF8 RAPGEF1 USP4 TPP1 RAMAC NIPAL3 UBE2G2 LAS1L ANPEP MON1A NR4A1 TUBB2B TNFRSF21 ZRANB1 CDC42SE1 SLC35F5 SHC1 VPS26B PIK3CB ELOVL5 NPC1 MT-ATP8 AMFR USP36 TSPO EPB41L1 PRDX6 PGM2 METTL21A ZFHX3 H2AC4 FBXO7 MAP3K20 DCP2 ZC3H7A SMARCB1 LNX1 AHSA1 UBE2L3 KAT5 GSN TMPRSS2 UNC13B MT-ND6 SMYD2 GRAMD2B MED7 FDFT1 KIF13B ODC1 DNAJC7 ATF1 AMBRA1 H4C4 JAK1 NDUFAF3 ADM TGS1 ZNF621 ZNHIT3 MAF1 KIAA2013 HIBCH SELENOP FOS MAP3K2 RBM10 ARF3 MT-CO3 SPINT2 HNRNPA2B1 RPS26 DENND3 UBE2I ABHD10 RRAGD HLA-DRA EMP1 ATP6V1C2 ETV5 ZNF704 NSF JTB ACYP2 CSNK1D RPL18A FLCN LRRFIP2 SNX9 VPS26C PPP1R10 PSMD5 BAG6 INTS3 HMOX2 HYOU1 SPIN1 LRRFIP1 SLC25A6 TXNL4A CAMTA2 SORBS3 ZNF490 RFK IFI30 SCNN1B PSMD3 MRPL41 VPS8 BAK1 G3BP1 GPATCH2 MBNL1 C11orf68 F11R PRCP NUDT1 R3HDM4 RRBP1 ENSA SNTB2 VPS39 ACIN1 UBAP2 RNF144A IL1R2 LENG8 PET100 PEA15 PRKAB1 VAMP8 MINK1 FAM20B HOOK2 HOPX LGMN TRAPPC5 NOAZFP TALDO1 NGDN CHST15 ITPK1 ABL1 BCL9 EXOC3 ALPK3 HCFC1 CDC123 ERICH1 AP1G2 XPO6 TPD52 GAPDH CPM CD52 MYL12A VPS53 RTL10 BICDL1 JPT1 RC3H1 UBAP1 EIF1 GAREM1 PLD3 PSME3 CDCA7L SERTAD3 RLF PPP1R18 SBF2 MT-ND3 APOBEC3A MYO1E FGFRL1 DALRD3 DGKZ TXNIP ARHGAP17 SPAG9 TAPBP CORO1C RUFY1 SLA SMAD2 KIAA1191 MTFR1L MRPS25 ARL3 P2RX4 DCTN1 ACTR3 FBH1 WWP2 RAB8A TSC22D1 ATP1A1 NFKB1 EI24 CNN2 HNRNPC ZNF623 BLTP2 PRRC2A BNIP2 PPM1B CCT5 DCXR GDI1 GMFG SLC8A1 YAP1 DHRS9 CEACAM8 KIF3A PRKD3 TXNRD1 ARIH1 STARD7 PAPOLA RMDN3 KAT2A ERBB3 C1orf50 TMEM164 TRIM14 SDHC MEX3C GATAD2A MT-CO1 LARP4B FKBP4 ETV6 HTT UBE4A SUPT6H C2CD5 FLOT2 PHKG2 SNX18 EPN1 MYO5B MRPL16 TMEM184B FCGR2A PGD VCPIP1 CAPZA1 IQGAP1 MAPRE2 CST3 DESI1 NDUFB9 CLPX ZCCHC2 UQCRFS1 STAT6 TGIF2 THAP4 HLA-E ZFYVE19 SNX3 ERO1A DUSP23 HARS1 GSTP1 NAA50 DDX39B FAXDC2 RPS6KB1 PPFIBP2 SH3KBP1 TRIB1 B2M CLK3 MRPS27 OSGIN2 SDHAF2 XRCC6 RAD23A KRT19 YBX1 SF1 MED13L SIK2 TTI2 CCDC17 SF3A3 DPP3 KRT7 PRKAR2B RDH5 CIRSR PSMF1 STXBP2 SNX29 COPS7A YEATS2 RANBP9 ACAA1 CIB1 DPYSL2 TCF4 RPLP2 SLC4A1AP NTAN1 IRF2BPL NFYA CPPED1 PIP4K2A ZNF76 TP53BP1 LMNB1 IFT57 PSAP DYNLL2 KAT7 GSPT1 C3 XRCC1 C12orf57 NRBF2 POP5 RNF103 DHDDS TRAM1 PGK1 BAP1 IDS CAST PTPN1 DPY19L4 ARL2BP ELOVL4 HSPA1A DLG3 UROD TMEM53 ATP5MC2 CAT DDX5 LLPH MRTFA TBC1D22A EIF1AD AKT2 FNDC3A COX4I1 PI4K2A SPRR2E IRF2 N4BP1 FIG4 DDX56 KDM4B HIPK1 EIF2B5 FIBP HYCC2 RAPGEF2 RILPL2 CAB39 TMEM214 DOCK11 ZNF462 BLTP3B CLCNKB BHLHE40 SND1 CRISP3 FLNA DNAJA1 OSBPL2 RORA POLR2E KDM1A DDX19A MAPKAPK2 SHKBP1 MLEC SGTA LGALS8 RCAN1 VDAC2 SEC16A MRPL55 SOCS3 GDAP2 POLDIP3 STX5 TRIM28 CAPRIN1 TBC1D20 BASP1 SQOR SMNDC1 NUMA1 PSMB3 YWHAH CFDP1 FBXO25 AKIRIN1 ATP6V1B2 CEP20 CELF2 LITAF BACH1 SF3A1 ALDH1A3 MSN SNX19 TM7SF3 SEPTIN9 BRD3 LRRC58 CD68 CD63 PGS1 RAN STK4 NR2F2 EIF6 NBN DRAM1 CRTC2 HS2ST1 ALOX5AP MPZL1 H2AC14 BCL10 IRF1 NFKBIA RPS6KA1 MED29 FBXL5 RNASE6 LCN2 SEMA7A PDGFRA ZNF618 PER2 GK RHNO1 RALBP1 PLK2 ITCH LDHA TCEAL9 PHF12 PRELID3B RRAGC GAMT ARHGAP1 ATG7 NDFIP1 SNX25 PAK1 CXCL16 BTG3 LYN CIRBP JOSD1 BICD2 CD14 UHMK1 CTNND1 LSM10 CAPSL MRFAP1 SELENBP1 CDC5L SBNO2 ZMYND8 LAMTOR2 CASP8 FTSJ3 DAXX CAD HSPA5 EIF4B ADIPOR2 NPTN SETDB2 MT-CYB IFNGR2 CLDN15 GLMP CD74 SUCLA2 MTSS1 PHACTR1 TOMM7 COG5 ZNFX1 RNF2 CENATAC TSLIG3C ACAA2 MTCH2 SEPHS1 KPNA4 PLIN2 SEC24A P4HA1 MAL2 CDC37 STK38 PFDN2 TRIO NCBP1 CCND3 VPS16 CMIP CTSA PLEKHM2 KIAA0930 APOBEC3C FGD4 HNRNPF DHX15 LYZ DIP2B SPRED2 PLEKHB2 TUBA1B YJEFN3 CSNK1A1 FMNL2 SNX27 HEXIM1 G0S2 PGLS KPNA6 PTPN13 STRADA H3-3B RBMS1 ZNF394 MAL DUSP4 CRLF3 CCDC159 ILF3 RNPEPL1 GAS7 ILKAP RPS6KB2 SS18 INSIG2 SLC25A46 RAC1 KCTD2 NACA KCNAB3 COA4 RPS28 EHD3 SLC2A11 TEX261 ATP5MC3 LAMP1 ILK ENOSF1 ARCN1 EXOC7 AGO4 PEF1 PLAGL2 ELOA HMOX1 TTYH3 POLDIP2 CCT4 HSD17B4 CDA SDHB SIRT2 IDH1 GSG1 PHB2 USB1 IRF9 SH3BP2 PPIA SVBP PRR13 YIF1A PEPD RANBP1 MRPL37 TINAGL1 TNFRSF12A CYB5B SLC26A9 TIMM23 NEDD9 MAPKAPK5 KLHL2 TBCE DUSP6 RPS10-NUDT3 FAM193A MAD2L2 TNFAIP1 DYNC1LI1 LST1 PTP4A2 TAF8 OSTF1 MARCKS BRI3 ATF7 PPP1R2 TBC1D24 TOMM22 FUBP1 TLE3 DOCK1 CASC3 TNRC6B SINHCAF PCNX4 NDUFS1 S100A11 PSMG2 DCAF11 GNPTAB TMCO6 KLF13 SDE2 MOSPD2 TPT1 CCZ1 PRAG1 SLC35B3 MKLN1 PEG10 SNAP23 IRAG2 RNF7 TNIP2 CDK2AP2 CREB3L2 UTP4 BUB3 PTGR3 SAMHD1 TBC1D9 GSTO1 TEX2 RRAGA BCR CHCHD6 FEM1A DCAF8 GABARAPL1 ARRDC3 SPP1 DHRS4 RREB1 CDK2 UAP1 CA2 CFLAR MED19 KDM7A TFAP2B GBF1 HSPA9 UBXN1 ARLN FCER1G ICMT DUSP7 SEC23B GRN PPP1CA CPSF4 PDIA3 UGT1A1 MT-ND4 RHOF CIZ1 AKT1 RXRA SF3B2 SMPD4 TP53 APOC1 SDCBP2 SUPT4H1 TADA2A SETD1A NDUFB11 MLPH SPTLC2 PPP1R8 ICAM1 PAX9 AQP5 UBB PRPF8 MYOF YWHAZ EMD VPS33A CD59 RNF10 CCAR2 PDSS1 NUP98 ELMO2 GNG5 HNRNPU GPI SLC71A1 FBXO10 TPM3 RPRD2 PDLIM5 ISG20 IL18BP EIF3F MPI ATP6V1F VPS11 PHC2 TOX CEP85 CUL1 PITPNA DHRS3 RAB3A PCNT BAG3 CD81 TRMT112 MICOS13 DNAJA2 OSBPL11 CT83 UBE2N EEIG2 RACK1 DNAJC25 NSFL1C EIF4A3 CCDC25 SMIM14 PARP6 NDUFS2 SETD9 CLDN7 PDCD10 STRN4 VPS26A TBC1D23 USP46 RGCC PEX1 TMED3 STAT3 OSGEP ZNF609 CCL22 RAB10 LYPLA2 PTPRH TAF9 PPM1G MYO5A TIAL1 MGAT4B GABARAP TSC22D3 GLRX3 RALB HNRNPK DBNL ATOX1 BUD13 MEA1 MT-ND4L CYRIB CCDC68 CC2D1B PPP1R11 DNAJB1 ENO1 HMBOX1 MAPKAPK3 PRPF19 RNASEK KXD1 HGS PRELID1 OAZ1 GLUL TRIM27 HK2 DLC1 EIF4A1 FNDC3B NDUFA3 FBXW11 PGAP6 TRIR CBL DBN1 TMEM125 APEH ARL8A ADIPOR1 DAB2 SMAP1 GALNT8 ACACA TAGLN2 XBP1 RABL6 RAB11FIP4 SEC31A CYC1 PSMD10 PSME2 ZFYVE26 MTA1 NAGK SMARCA4 RNF187 KDM6B WSB2 BPGM NUP153 SCYL3 MAML1 IL1RN ACAD10 WTAP ARHGAP40 TET3 PTBP3 ATP10B ACTB ALDOA WASHC5 SETX COTL1 SSH3 UBE2E2 IL1R1 GTF3C5 SRRT APOL2 HK1 PSKH1 PKIB DYNLRB1 CHIC2 ZDHHC9 TMEM59 HLA-A DHPS MTHFR GET3 ATP6V1G1 LASP1 PRRC2B C1D KDM3B RPL13 DHCR24 HSPA8 PEDS1 NR1H2 YTHDF3 SMAP2 KAT14

Column: jciinsight-7-162101-s237.xlsx-DEGs-Rh_AF_Term-v-Pre_Down
Caption: Supplemental table 8
Genes (68): PIK3C2G MFAP3L AP5M1 IGF2 PLEKHA5 PLCB1 PEG3 DYNLRB2 SNAI2 AGR2 ANO6 FANK1 CIMIP6 AMOT ADGRA3 POGLUT3 MEAK7 AGR3 NEDD4 STPG1 TPPP3 BNIPL ADAMTS6 SYTL5 CDK8 LCE6A FAM227B GMFB COPS2 AKAP12 PON3 ANLN EFHC1 VPS50 STATH DDX59 RBBP6 TBX18 ENPP1 NXT2 CFAP206 KRT26 MAGOHB CAV1 TEX9 XAGE3 GOLGA1 MBNL3 YEATS4 IMMP1L COL17A1 ADAM18 EFCAB11 LEMD1 PLAG1 RPL37 KRT24 ANKRD46 KLF12 DRC1 ZNF84 SERPINB3 FAM133A MOSMO PDE10A PTBP2 PTN GOLGA4

Column: jciinsight-7-162101-s237.xlsx-DEGs-Hs_Hipp_Term-v-Pre_Up
Caption: Supplemental table 8
Genes (329): SOX10 AIFM3 SLC48A1 SEC14L2 RASSF5 ALDH1A1 OSBPL1A PYGM FOXO4 FBXO2 GRAMD2A PRSS3 CX3CL1 CBX7 C1S IQSEC1 VWA5B2 BST2 PPP1R1B PADI2 AMPD3 NWD1 CHADL KANK1 GNG7 ZCCHC24 SPOCK2 TPI1 ETS2 ASPDH RGN COPZ2 ERBB3 BCAS1 NUDT18 ARC FGF1 SAMD4A PLAAT3 ITM2C SHROOM1 GAS2L1 AKR7A3 SYT12 TAMALIN MOBP HAPLN2 RNASE1 B2M EEIG1 FAM107A CHCHD10 ACSS1 HRCT1 KLRC3 NDUFAF8 GRIN2C CNP RHBDL1 LYRM9 CEBPA BCAM ALAD SASH1 TEF VAMP5 GPR17 HAP1 RPS6KA4 SDS TMEM184B APOD PPP1R14A SYTL2 EFEMP1 MYL9 BHLHE41 TTR GNPTG PAQR8 PDE7B ENPP6 CLDN11 PLAC9 TPD52L1 H2AC6 EPB41L2 ANKRD9 CCND1 LMOD1 ADGRA1 RASSF3 IFIT3 COL9A3 RIN1 HLF CMTM5 DTNA THSD4 OLIG1 RRAD LMTK1 ISG15 LINGO3 SPX MYBPC1 RASL10B PTH1R ASIC4 RNF208 VAMP1 PARP3 FXYD1 GUK1 KLF9 COLEC12 KCNJ4 MT3 NEU4 CCDC28A TMEM278 DDIT3 LMAN1L CSRP1 CCDC85B ELL2 TCF7L2 LHPP SEMA3B GIMAP7 SHANK3 GPR37L1 SOD3 RHBDL3 EML2 LGI3 CHAD ZNF385A ALDOC ABTB1 MBP DGKQ STAT6 CA11 TNFSF12 IGFBP7 CYS1 LGI4 EPAS1 CDK18 C16orf89 PTGDS TNFSF12-TNFSF13 SLC1A2 STAC2 FBXL16 ST6GALNAC6 FHL5 S100A1 KIF1C HLA-DMA H4C8 PRODH TPCN1 C1QL1 TMEM38A SIRPA HHATL GABRD SLC6A1 BCL2L2 ZBTB7B VAMP8 XYLT2 SNTA1 ROM1 SPACA6 FAM162A LDHD PPARD MT1E SRPK3 CIT COBL HIPK2 FAIM2 SDSL CYP2J2 NACC2 TMEM235 RGS16 MYLK DEXI GAL3ST1 REEP6 HLA-B GPRC5B RAPGEF4 PLEKHG3 PLCD3 HRC OAF MBNL2 C1QTNF1 AHNAK JADE2 FABP6 ASS1 MAL MCRIP2 PLXNB3 MGLL ALDOA PPP6R1 CA4 TMEM63A EGR1 NDUFA7 CLU ZNF467 JOSD2 CEMIP MRO MYRF DBP PPFIA4 TACC1 CABP1 MAG ITPKA B3GNT7 TNK2 TUBA4A BHLHE40 CCNI2 CEBPB XAF1 KLF16 IFI27L2 RILP MYL3 HLA-F RTKN GJB6 C19orf81 SEPTIN8 POLD4 MCAM BBLN FAXDC2 LYVE1 CDH20 HSD17B6 CYP46A1 S100A13 CNN1 GSN IL34 ABCA2 APOL2 RRBP1 TFEB NKX6-2 TMC6 TMT1A TNS3 PRELP ZBTB7A PLLP PPP1R12C PAQR6 MGP RAMP1 IFIT1 KCNJ10 HSBP1L1 GFAP ANXA6 MT1F PEBP4 SDC4 CPLX3 PLEKHB1 S100A6 AVPI1 WIF1 PAPLN IGIP ARHGEF37 TUBG2 TESC IFI27 TSPOAP1 MYH11 GALNT15 IRAG1 MT1M KRT17 S100B MYH14 RENBP MOG SPARCL1 LAYN PRR18 MT1G ADAMTS4 CA2 CLMB RASL12 P2RX2 ITPK1 TNFSF13 ANXA11 CPT1A COL5A3 COX7A1 CHI3L1 PLA2G5 ARRDC2 ADIRF KANK2 FAM174A MTFP1 ILRUN ACSBG1 SLC25A18 TMEM141 ARHGEF4
